Gene lists read by software from the paper's tables and supplementary files (Rummagene). Names were converted to human gene symbols, whatever the organism studied; row order is not kept.

Genes (14): CREB3, XBP1, PTPN1, SELENOS, HERPUD1, BFAR, LRRK2, USP14, CREB3L4, UBE2J1, YOD1, CLU, OPA1, BCL2L1
Column: antioxidants-14-01024.nxml-Table_1-Gene_ID

Paper: PMC12382706
